Paper: PMC9014596
Source: Rummagene, which extracts columns of genes from supplementary tables. Genes are given as human symbols even where the study used another organism, and not in the table's order.

Column: 12863_2022_1041_MOESM15_ESM.xlsx-summary-Relapsed_NH_HeH_Patient_samples_n_10
Caption: aneuploidy pattern is present in NH and HeH BCP-ALL, which arises early in leukemogenesis [**15**]  Additional file 15. Genetic alterations in relapsed NH/HeH BCP-ALL patients (n = 10). The table summarises the number of genetic events occurring in NH/HeH BCP-ALL patients (n = 10) in cohort 1 as assessed by Exonseq and gene panel sequencing. Sheet 1 (summary) summarises recurrent genetic alterations (count > 1), subdivided into gene mutations (mutational count, detected by Exonseq and panel sequencing) and copy number alterations (CNA count, Exonseq). Sheet 2 (mutations) and sheet 3 (can) list all detected genetic alterations in relapsed NH / HeH BCP-ALL patients
Genes (16): ADGRE2, APOBR, CDKN2A, CDKN2B, CREBBP, EP300, FLT3, KMT2D, KRAS, MFNG, NBPF1, PCDH20, PRDM16, PTPN11, VPS35L, ZMIZ1

Column: 12863_2022_1041_MOESM15_ESM.xlsx-mutations-genes
Genes (431): AADAC, ABCA13, ABCA9, ABITRAM, ACIN1, ACP2, ADAMTSL4, ADGRB1, ADGRE2, ADGRF4, ADGRV1, ADPRH, AFM, AGAP4, AGRN, AKAP11, AKAP6, ALDH1A1, AMBRA1, ANAPC7, ANK2, ANO4, APBB2, APOA5, ARHGAP6, ARHGEF15, ARHGEF26, ARMCX4, ARPP21, ARSJ, ASXL1, ATP1B1, ATRX, ATXN7, AURKB, AXL, BARHL1, BCAN, BCL11B, BCL7A, BCOR, BRWD3, BST1, BTBD19, C10orf71, C1QTNF7, C1orf115, C1orf226, C2CD3, CABIN1, CACNA1E, CALML3, CAMK4, CAMP, CAP2, CARD14, CARS2, CATSPER2, CAVIN1, CBX2, CCDC121, CCDC178, CCDC8, CDHR2, CDIN1, CDON, CEP170, CFAP20DC, CFAP300, CFAP44, CFAP53, CHCT1, CHD2, CHMP6, CHST7, CLEC12B, CLEC3A, CLIC6, CLTC, CNTNAP2, COL12A1, COL1A2, COL21A1, COL24A1, COL27A1, COL5A3, COL6A6, COL9A2, CPNE2, CREBBP, CRLF3, CROCC, CRTAC1, CRTC1, CT45A5, CXCL12, CYP11B1, CYP4Z1, DDX39A, DDX4, DDX51, DENND1C, DENND2A, DGKI, DGKZ, DHRS13, DHRS2, DLG2, DMD, DMRT3, DNAH12, DNAH6, DNASE2B, DNHD1, DOT1L, DPF1, DRAXIN, DRC5, DSEL, DUSP4, DYNC1H1, DYRK1B, DYSF, EGFLAM, EIF1AX, ELANE, EP300, ETV6, FAM111A, FAM47B, FBLL1, FER1L6, FHIP1A, FILIP1, FLRT2, FLT3, FOXN4, FRAS1, FRG1, FRY, FSCN2, FSTL5, FTMT, FUT3, GCGR, GDF5, GLB1L2, GLYR1, GP2, GPC5, GPR32, GPR82, GPRC5C, GRIA3, GRIK3, GRIN2A, GRIN2B, GRK5, GRXCR1, H2BC17, H2BW2, HAO2, HAT1, HDAC5, HEATR5B, HECW1, HGSNAT, HMCN2, HOATZ, HOXC6, HPS6, IGSF9, IGSF9B, IL1RAPL2, IL27, INPP5F, IRS1, ITGA1, JAK2, JAKMIP2, KCNA4, KCND3, KCNH7, KCNMB2, KIF26B, KIR2DL2, KITLG, KLHL1, KLK14, KLK6, KMT2A, KMT2D, KRAS, KRT10, KRT81, KRTAP13-2, KRTAP19-3, KSR2, LAMA1, LAMA2, LAMA3, LAMB3, LARP1, LGI1, LONRF3, LOXL2, LPA, LRCH4, LRP1B, LRP5, LZTR1, MADCAM1, MAP3K11, MAP3K15, MAP3K20, MFNG, MGARP, MIA2, MIGA1, MMP9, MPDZ, MPHOSPH9, MPND, MST1R, MTCL1, MTR, MTSS1, MUC16, MUC19, MUC7, MYCL, MYH14, MYH4, MYH7, NBPF1, NCAN, NCKAP5, NECTIN3, NEXMIF, NFKBID, NGEF, NHSL2, NPIPB15, NRAS, NT5C1B, NTMT2, NXPE4, OGDHL, OR10H4, OR2D2, OR2G6, OR2L8, OR51A2, OR51E2, OR52N4, OR6C74, OR9G1, OSBPL3, PAG1, PAPPA, PAX5, PBX1, PCDH20, PCDHA3, PCDHGA1, PCDHGA9, PCSK6, PDE7B, PDIA4, PEX12, PFKM, PHF8, PI4KA, PKD2L1, PLAG1, PLEKHG4, PLG, PNPLA7, PPFIA2, PPP1R13B, PPP1R26, PPT1, PRAMEF7, PRDM16, PRG4, PRR14L, PRSS3, PRSS35, PRUNE2, PSEN1, PSMD1, PSMD3, PTF1A, PTPN11, PTPRD, PTPRG, PTPRN2, PTPRS, PTPRT, PTPRU, PUM3, PURG, RALYL, RARRES2, RENBP, RFX6, RHPN2, RIC3, RNF123, RNF213, ROBO2, ROM1, RPE65, RPGR, RPL22, RPL36A, RPRD1A, RRBP1, RSPH4A, RTBDN, SACK1H, SCARA5, SCGB2A2, SCN10A, SCN1A, SEC14L3, SELENOK, SEPTIN12, SERTAD4, SGSM2, SHCBP1L, SIGLEC5, SIRPG, SLC13A3, SLC14A2, SLC22A10, SLC22A17, SLC25A48, SLC38A5, SLC45A2, SLC4A2, SLC5A9, SLC9A4, SLCO4A1, SLF1, SLITRK2, SMARCA1, SMYD5, SOCS3, SORCS3, SORL1, SPG7, SPPL2A, STIP1, STK10, STPG1, SVIL, SYCP2, SYK, SYNM, SYP, TAAR8, TACR1, TAS1R2, TAT, TCOF1, TENM4, TEX13B, THBS2, THOC5, THRSP, THSD7B, TKTL2, TMA16, TMEM14B, TMEM218, TMTC2, TNFSF18, TNN, TNRC6B, TNXB, TOM1L1, TP53BP2, TPSG1, TRIM37, TRIM8, TRMT2A, TSHZ2, TSLIG3A, TSPYL5, TTN, TUBB4A, TUBB8, TXNDC5, UBC, UBE2D3, UBR3, UGT2B11, UHRF2, UNC5CL, UNK, UROC1, UXS1, VCAN, VN1R2, VPS35L, VPS37D, VSTM2A, WFDC10A, WWC2, WWC3, XDH, YJU2B, ZBTB48, ZCCHC18, ZDHHC9, ZFPM1, ZFTRAF1, ZIC1, ZIC4, ZMIZ1, ZNF217, ZNF467, ZNF585A, ZNF599, ZNF66, ZNF81, ZNF837, ZNF99, ZSCAN18, ZSCAN25

Column: 12863_2022_1041_MOESM15_ESM.xlsx-mutations-gene_gemini
Genes (429): AADAC, ABCA13, ABCA9, ACIN1, ACP2, ADAMTSL4, ADGRB1, ADGRE2, ADGRF4, ADGRV1, ADPRH, AFM, AGAP4, AGRN, AKAP11, AKAP6, ALDH1A1, AMBRA1, ANAPC7, ANK2, ANO4, APBB2, APOA5, ARHGAP6, ARHGEF15, ARHGEF26, ARMCX4, ARPP21, ARSJ, ASXL1, ATP1B1, ATRX, ATXN7, AURKB, AXL, BARHL1, BCAN, BCL11B, BCL7A, BCOR, BRWD3, BST1, BTBD19, C10orf71, C1QTNF7, C1orf115, C2CD3, CABIN1, CACNA1E, CALML3, CAMK4, CAMP, CAP2, CARD14, CARS2, CATSPER2, CAVIN1, CBX2, CCDC121, CCDC178, CCDC8, CDHR2, CDIN1, CDON, CEP170, CFAP20DC, CFAP300, CFAP44, CFAP53, CHCT1, CHD2, CHMP6, CHST7, CLEC12B, CLEC3A, CLIC6, CLTC, CNTNAP2, COL12A1, COL1A2, COL21A1, COL24A1, COL27A1, COL5A3, COL6A6, COL9A2, CPNE2, CREBBP, CRLF3, CROCC, CRTAC1, CRTC1, CXCL12, CYP11B1, CYP4Z1, DDX4, DDX51, DENND1C, DENND2A, DGKI, DGKZ, DHRS13, DHRS2, DLG2, DMD, DMRT3, DNAH12, DNAH6, DNASE2B, DNHD1, DOT1L, DPF1, DRAXIN, DRC5, DSEL, DUSP4, DYNC1H1, DYRK1B, DYSF, EGFLAM, EIF1AX, ELANE, ELP1, EP300, ETV6, FAM111A, FAM47B, FBLL1, FBXW10B, FER1L6, FHIP1A, FILIP1, FIP1L1, FLRT2, FLT3, FOXN4, FRAS1, FRG1, FRY, FSCN2, FSTL5, FTMT, FUT3, GCGR, GDF5, GLB1L2, GLYR1, GP2, GPC5, GPR32, GPR82, GPRC5C, GRIA3, GRIK3, GRIN2A, GRIN2B, GRK5, GRXCR1, H2BC17, H2BW2, HAO2, HAT1, HDAC5, HEATR5B, HECW1, HGSNAT, HMCN2, HOATZ, HOXC6, HPS6, IGSF9, IGSF9B, IL1RAPL2, IL27, INPP5F, IRS1, ITGA1, JAK2, JAKMIP2, KCNA4, KCND3, KCNH7, KCNMB2, KIF26B, KIR2DL2, KITLG, KLHL1, KLK14, KLK6, KMT2A, KMT2D, KRAS, KRT10, KRT81, KRTAP13-2, KRTAP19-3, KSR2, LAMA1, LAMA2, LAMA3, LAMB3, LARP1, LGI1, LONRF3, LOXL2, LPA, LRCH4, LRP1B, LRP5, LZTR1, MADCAM1, MAP3K11, MAP3K15, MAP3K20, MFNG, MGARP, MIGA1, MMP9, MPDZ, MPHOSPH9, MPND, MST1R, MTCL1, MTR, MTSS1, MUC16, MUC19, MUC7, MYCL, MYH14, MYH4, MYH7, NBPF1, NCAN, NCKAP5, NECTIN3, NEXMIF, NFKBID, NGEF, NHSL2, NPIPB15, NRAS, NT5C1B-RDH14, NTMT2, NXPE4, OGDHL, OR10H4, OR2D2, OR2G6, OR2L8, OR51A2, OR51E2, OR52N4, OR6C74, OR9G1, OSBPL3, PAG1, PAPPA, PAX5, PBX1, PCDH20, PCDHA1, PCDHA3, PCDHGA1, PCDHGA9, PCSK6, PDE7B, PDIA4, PEX12, PFKM, PHF8, PI4KA, PKD2L1, PLAG1, PLEKHG4, PLG, PNPLA7, PPFIA2, PPP1R13B, PPP1R26, PPT1, PRAMEF7, PRDM16, PRG4, PRR14L, PRSS3, PRSS35, PRUNE2, PSEN1, PSMD1, PSMD3, PTF1A, PTPN11, PTPRD, PTPRG, PTPRN2, PTPRS, PTPRT, PTPRU, PUM3, PURG, RALYL, RARRES2, RENBP, RFX6, RHPN2, RIC3, RNF123, RNF213, ROBO2, ROM1, RPE65, RPGR, RPL22, RPL36A, RPRD1A, RRBP1, RSPH4A, RTBDN, SACK1H, SCARA5, SCGB2A2, SCN10A, SCN1A, SEC14L3, SELENOK, SEPTIN12, SERTAD4, SGSM2, SIGLEC5, SIRPG, SLC13A3, SLC14A2, SLC22A10, SLC22A17, SLC25A48, SLC38A5, SLC45A2, SLC4A2, SLC5A9, SLC9A4, SLCO4A1, SLF1, SLITRK2, SMARCA1, SMYD5, SOCS3, SORCS3, SORL1, SPG7, SPPL2A, STIP1, STK10, STPG1, SVIL, SYCP2, SYK, SYNM, SYP, TAAR8, TACR1, TAS1R2, TAT, TCOF1, TENM4, TEX13B, THBS2, THOC5, THRSP, THSD7B, TKTL2, TMA16, TMEM14B, TMEM218, TMTC2, TNFSF18, TNN, TNRC6B, TNXB, TOM1L1, TP53BP2, TPSG1, TRIM37, TRIM8, TRMT2A, TSHZ2, TSLIG3A, TSPYL5, TTN, TUBB4A, TUBB8, TXNDC5, UBC, UBE2D3, UBR3, UGT2B11, UHRF2, UNC5CL, UNK, UROC1, UXS1, VCAN, VN1R2, VPS35L, VPS37D, VSTM2A, WFDC10A, WWC2, WWC3, XDH, YJU2B, ZBTB48, ZCCHC18, ZDHHC9, ZFPM1, ZFTRAF1, ZIC1, ZIC4, ZMIZ1, ZNF217, ZNF467, ZNF585A, ZNF599, ZNF66, ZNF81, ZNF837, ZNF99, ZSCAN18, ZSCAN25

Column: 12863_2022_1041_MOESM15_ESM.xlsx-mutations-genes_possibly_affected
Genes (280): ABCA13, ACIN1, ADGRB1, ADGRE2, ADGRV1, ADPRH, AFM, AGAP4, AGRN, AKAP11, AKAP6, ALDH1A1, AMBRA1, ANK2, ANO4, ARHGAP6, ARHGEF15, ARMCX4, ARPP21, ARSJ, ASXL1, ATP1B1, ATRX, ATXN7, AURKB, BARHL1, BCL11B, BCOR, BRWD3, BST1, BTBD19, C10orf71, C1QTNF7, C1orf115, CABIN1, CACNA1E, CAMK4, CAMP, CAP2, CARD14, CARS2, CAVIN1, CBX2, CCDC178, CCDC8, CDHR2, CDIN1, CFAP300, CFAP44, CFAP53, CHD2, CHST7, CLIC6, CLTC, CNTNAP2, COL12A1, COL1A2, COL21A1, COL24A1, COL27A1, COL6A6, COL9A2, CREBBP, CROCC, CRTAC1, CRTC1, DDX4, DENND2A, DGKI, DHRS2, DLG2, DMD, DMRT3, DNAH12, DNAH6, DNASE2B, DPF1, DRAXIN, DYNC1H1, DYRK1B, DYSF, EP300, ETV6, FAM111A, FAM47B, FBLL1, FHIP1A, FILIP1, FLRT2, FLT3, FOXN4, FRAS1, FRG1, FRY, FSTL5, FTMT, GCGR, GLB1L2, GLYR1, GP2, GPC5, GPR32, GPRC5C, GRIA3, GRIK3, GRIN2A, GRIN2B, GRK5, GRXCR1, H2BW2, HAO2, HEATR5B, HGSNAT, HMCN2, HOATZ, HPS6, IGSF9, IGSF9B, IL1RAPL2, INPP5F, ITGA1, JAK2, JAKMIP2, KCNA4, KCND3, KCNH7, KIF26B, KIR2DL2, KITLG, KLHL1, KLK14, KMT2D, KRAS, KSR2, LAMA2, LAMA3, LAMB3, LARP1, LGI1, LONRF3, LOXL2, LPA, LRP1B, LRP5, LZTR1, MAP3K11, MAP3K15, MFNG, MIGA1, MPDZ, MPHOSPH9, MTCL1, MTR, MUC16, MUC19, MUC7, MYH7, NBPF1, NCAN, NCKAP5, NECTIN3, NEXMIF, NGEF, NPIPB15, NTMT2, NXPE4, OGDHL, OR10H4, OR2D2, OR2G6, OR51E2, OR6C74, OR9G1, OSBPL3, PAG1, PBX1, PCDH20, PCSK6, PDIA4, PHF8, PI4KA, PKD2L1, PLAG1, PLG, PNPLA7, PPFIA2, PPP1R13B, PPP1R26, PPT1, PRDM16, PRR14L, PRSS35, PRUNE2, PSEN1, PSMD1, PSMD3, PTF1A, PTPN11, PTPRD, PTPRG, PTPRN2, PTPRS, PTPRT, PTPRU, PUM3, PURG, RFX6, RHPN2, RIC3, ROBO2, RPE65, RPL22, RPRD1A, RRBP1, RSPH4A, SCARA5, SCGB2A2, SCN10A, SEC14L3, SELENOK, SERTAD4, SGSM2, SLC13A3, SLC14A2, SLC22A10, SLC22A17, SLC25A48, SLC38A5, SLC45A2, SLC9A4, SLCO4A1, SLF1, SLITRK2, SMARCA1, SORCS3, SORL1, SPG7, SPPL2A, STIP1, STK10, STPG1, SVIL, SYCP2, SYK, SYP, TAAR8, TACR1, TCOF1, TENM4, TEX13B, THSD7B, TKTL2, TMA16, TMEM218, TMTC2, TNN, TNRC6B, TNXB, TP53BP2, TRIM37, TRIM8, TSLIG3A, TSPYL5, UBR3, UHRF2, UROC1, UXS1, VPS35L, VPS37D, WWC2, WWC3, XDH, YJU2B, ZFTRAF1, ZMIZ1, ZNF217, ZNF467, ZNF599, ZNF81, ZSCAN25
